Source: Rummagene, which extracts columns of genes from supplementary tables. Genes are given as human symbols even where the study used another organism, and not in the table's order.

Genes (1118): AACS, ABCA1, ABCB1, ABCC1, ABCC12, ABCC5, ABLIM1, ABRA, ACADVL, ACO2, ACOT8, ACSBG1, ADAMTS10, ADAMTS16, ADARB2, ADCY5, ADGRD1, ADGRV1, ADNP, ADPRHL1, ADRA1A, AFF1, AFG1L, AFM, AFMID, AFP, AGAP1, AIFM2, AIP, AJAP1, AK1, AKAP12, AKAP13, AKT1, ALAS1, ALB, ALDH1A2, ALKBH7, ALLC, ALOX12, ALPK1, AMDHD1, AMIGO1, AMN1, AMOTL1, ANAPC7, ANGPT1, ANGPT2, ANK2, ANKDD1B, ANKFN1, ANKK1, ANKLE2, ANKRD11, ANKS1B, ANO1, ANP32B, ANXA6, AOPEP, AP3B2, APBB2, ARHGAP1, ARHGAP29, ARHGAP39, ARHGAP44, ARHGAP45, ARHGEF10L, ARID1B, ARID3A, ARMC9, ARNT, ARSG, ARSI, ASAP1, ASAP2, ASB13, ASB2, ASCL1, ASIC3, ASPSCR1, ASS1, ATG4D, ATP11A, ATP2C1, ATP6V1G2, ATP8B3, ATRAID, ATXN2L, ATXN7L1, AUTS2, B4GALNT3, B4GALT1, BACH1, BAG3, BAIAP2, BAIAP2L2, BAIAP3, BAMBI, BAZ2A, BCAR3, BCAS1, BCCIP, BEST3, BHMT, BICD1, BLCAP, BLOC1S4, BLZF1, BMP8A, BNC2, BORCS5, BPIFA2, BRD9, BRWD1, C10orf105, C12orf42, C12orf43, C1D, C1QL1, C1orf174, C5AR1, C6orf132, C7orf33, CA10, CABIN1, CACNA1H, CACNA1S, CADM3, CAMK1D, CAMKK1, CAMTA1, CAPN2, CAPS, CAPSL, CARMIL1, CASZ1, CAV1, CBS, CBX2, CBX5, CC2D2A, CCBE1, CCDC152, CCDC33, CCDC60, CCDC92, CCN1, CCN5, CCNT1, CCSAP, CD1C, CD1E, CD200, CD81, CD9, CDC20, CDC42BPG, CDH23, CDH3, CDH4, CDIN1, CDK11B, CDK14, CDK6, CELF2, CELF3, CELF4, CENPF, CEP104, CEP68, CERS3, CFAP126, CFAP299, CFAP77, CFLAR, CHCT1, CHD7, CHIA, CHID1, CHKA, CHN2, CHST10, CHST11, CHST3, CILP2, CIMIP5, CIT, CLEC16A, CLEC4E, CLMN, CLN8, CLPB, CLYBL, CMIP, CMSS1, CNIH3, CNP, COASY, COL13A1, COL23A1, COL5A1, COLEC11, COP1, COQ8A, COQ8B, CORO1C, COTL1, COX10, CPED1, CPPED1, CPVL, CRB1, CRCP, CREB5, CREM, CRHR1, CRHR2, CROCC, CRP, CRX, CSMD2, CSRP2, CTNNA2, CTNNA3, CTNNBIP1, CTNNBL1, CTSB, CUL3, CUTA, CYB5R2, CYB5R3, CYP2C9, CYP2R1, CYP51A1, CYRIB, DACH1, DACT1, DAXX, DCDC2C, DCP2, DCPS, DDN, DDO, DDX56, DEGS1, DENND3, DGKA, DGLUCY, DHX40, DHX9, DIRAS3, DISC1, DIXDC1, DKK3, DLC1, DLEU7, DLGAP1, DLST, DNAAF5, DNAJB6, DNAJC14, DNAJC16, DNAJC27, DNER, DOCK1, DOK7, DPF3, DPP10, DPP3, DPP9, DPYSL2, DPYSL5, DSC1, DYNLT4, DYNLT5, DYSF, EBF3, EBF4, EDAR, EEF2, EEFSEC, EGFL7, EHF, EIF2S2, EIF3D, EIF4A2, EIF4ENIF1, EIF5, EIPR1, ELANE, ELAPOR2, ELL3, ELOC, ELP6, EML1, ENKUR, ENPP2, ENTPD4, EP400, EPB41L1, EPB41L4A, EPHA10, EPHA6, EPHB2, EPHX4, EPS8, ERC1, ERI1, ERI3, ETS2, ETV3L, EVA1A, EVA1B, EXOC1, EYA2, FABP3, FABP5, FAM107A, FAM120B, FAM124A, FAM13A, FAM193A, FAM20B, FAM20C, FAM228A, FAM47E, FANCD2OS, FARS2, FAT3, FBN1, FBRSL1, FBXL16, FBXO10, FCRL1, FCRL2, FCSK, FEZ2, FHIT, FIGN, FIZ1, FKBP6, FLOT1, FMN1, FMN2, FNIP2, FOXK1, FOXN3, FOXP2, FPGT-TNNI3K, FRMD4A, FSCN2, FSTL4, FTL, FUBP1, FUT4, GAK, GAL3ST3, GALNT10, GALNT13, GAS2L1, GAS7, GCNT3, GHRHR, GK2, GLB1, GMPPA, GNB3, GNG12, GNG4, GNPNAT1, GOLM1, GP6, GPALPP1, GPC1, GPC2, GPNMB, GPR25, GPR26, GRAMD2A, GRIA4, GRIN3B, GRK4, GRM3, GRM7, GRXCR2, GSC, GSE1, GSPT1, GSS, HACD3, HDAC4, HDAC9, HECTD4, HEG1, HELZ2, HGF, HHEX, HHIPL1, HIBADH, HID1, HIF1A, HIP1, HIVEP3, HLA-A, HLCS, HLX, HMGA2, HMGB1, HMOX2, HOMER2, HS3ST2, HS3ST3B1, HSPH1, HTR3E, HUNK, HYKK, ICMT, IDUA, IFI16, IFITM1, IFRD1, IGF2BP1, IGF2BP3, IKZF2, IL17D, IL1R2, IL33R, IL6, INF2, ING3, INIP, INPP5A, IP6K1, IPO11, IQCE, IQSEC3, IQUB, ISG15, ITGA9, ITGB1BP1, ITGB6, ITPK1, IZUMO1, JARID2, JCHAIN, JPH3, JTB, KCNA3, KCNAB1, KCNE4, KCNG3, KCNH3, KCNH7, KCNJ6, KCNK10, KCNK15, KCNK9, KCNMA1, KCNN3, KCNQ1, KCNV2, KDM2A, KDM4B, KHDRBS1, KIAA0930, KIAA1549, KIF13A, KIF19, KIF21B, KIF26B, KIRREL3, KITLG, KIZ, KL, KLC1, KLHL14, KLHL29, KLRC1, KLRC4, KLRD1, KMT2E, KPNA1, KRTCAP3, LACRT, LAPTM4B, LARS2, LATS2, LAYN, LDAH, LDHAL6B, LGR5, LGR6, LHFPL2, LHFPL3, LHFPL6, LIMCH1, LINC02210-CRHR1, LINGO1, LMO1, LOXL2, LPGAT1, LPIN2, LPP, LRMDA, LRRC27, LRRC4C, LRRC71, LRRFIP1, LRRIQ4, LRRK2, LRRN2, LRRTM3, LTBP1, LTBP3, LTO1, LUZP1, LY6G5C, LY9, LYPD4, LYSMD1, LYSMD4, MACF1, MACROD1, MAD1L1, MAMDC4, MAP10, MAPK1, MAPK8IP3, MARCHF1, MARK3, MAT2A, MATK, MBP, MCF2L, MCF2L2, MCM2, MDGA2, MDM2, ME1, MECOM, MECR, MED15, MEIOSIN, MELK, METRNL, MFHAS1, MFSD2B, MFSD6L, MGAT4C, MGAT5, MIP, MKNK2, MOGS, MORC2, MOSPD3, MPDU1, MPHOSPH6, MPHOSPH9, MRM3, MRNIP, MRPL20, MRPL22, MRPL30, MRPS2, MRPS27, MS4A8, MSRA, MTA1, MTCL1, MUC15, MUC19, MUC6, MUCL1, MUS81, MUSK, MUTYH, MVB12B, MYBPHL, MYH14, MYLK, MYLK4, MYO16, MYO3B, MYO5A, MYO5B, MYO7A, MYOM2, MYRF, MYT1L, NAA11, NAALADL2, NAV1, NBAS, NCOA5, NCOR2, NDC1, NDRG2, NDUFC2, NEB, NECAB2, NELFCD, NEMP1, NETO1, NEXN, NF1, NFASC, NFE2L3, NFIA, NFIC, NFIX, NGEF, NHP2, NIBAN1, NIBAN2, NISCH, NKIRAS2, NMI, NMT1, NNAT, NOTCH1, NPEPPS, NPM3, NPY1R, NRCAM, NRDC, NRG3, NRP1, NRXN1, NT5DC2, NXPH4, OPN1SW, OR10C1, OR10T2, OR14I1, OR1S1, OR1S2, OR2G6, OR2M2, OR2M5, OR4E2, OR56A1, OR6C2, OR6C6, OR6C74, OR8U8, OR9G4, OSBPL5, OTOF, OTUB2, OXLD1, OXSR1, P3H3, P4HB, PACS1, PACS2, PANK2, PAOX, PAPPA, PARD3B, PARN, PARP1, PAX5, PAX6, PC, PCARE, PCBP4, PCCA, PCDH1, PCDH9, PCDHGA4, PCED1B, PCSK7, PDE10A, PDE1C, PDE6B, PDPK1, PDSS2, PDYN, PDZK1, PEX19, PFKFB2, PFN3, PGAM5, PHF1, PHF11, PHF7, PHYH, PIEZO1, PIGG, PIGQ, PIGW, PIWIL2, PJVK, PKD1L1, PKD2, PKHD1L1, PLA2G4E, PLB1, PLCB1, PLD2, PLD6, PLEKHA2, PLEKHA5, PLEKHG5, PLG, PLK5, PNPLA6, PODXL2, POLN, POLR1H, PPBP, PPFIBP2, PPIL1, PPIL3, PPP1CA, PPP1CC, PPP1R12B, PPP1R17, PPP1R18, PPP1R1C, PPP1R36, PPP2R5A, PPP2R5C, PPP6C, PPRC1, PRDM16, PRDM5, PRDX1, PRELID3B, PRKAG2, PRKAR1B, PRKCA, PRKCG, PRKCH, PROM1, PROSER2, PRPF3, PRPH2, PRPSAP1, PRR13, PRR35, PRR5L, PRSS27, PRTN3, PSEN2, PSKH2, PSMD6, PTCH1, PTCRA, PTDSS1, PTPN18, PTPN3, PTPRF, PTPRN2, PTPRO, PTPRQ, PTPRS, PTPRZ1, PUF60, PVR, QTMAN, R3HCC1L, RAB11FIP3, RAB40B, RABGEF1, RABL3, RAC1, RAD51, RAD51B, RALGPS2, RALYL, RAMP1, RAP1GAP, RARB, RARRES1, RASSF6, RBFOX3, RBM22, RBM33, RBM4, RBMS1, RCBTB1, RCHY1, RCVRN, RD3L, REEP3, REST, REV1, RFX4, RGMA, RGS13, RGS16, RGS20, RGS7, RHBDD1, RIMBP2, RIMS2, RIMS4, RIN2, RIPOR3, RNASE12, RNF141, RNF19A, RNF216, RNF222, RNF34, RNH1, RNPEP, RORA, RPA3, RPL13, RPL23A, RPL27A, RPL41, RPL6, RPS15, RPS15A, RPS6KC1, RPTOR, RPUSD1, RRAGC, RSPRY1, RTCA, RTN4, RUFY2, RUFY3, RXRA, RYR2, S100B, SAE1, SART3, SASH1, SAXO4, SBF2, SBNO1, SCARF1, SCCPDH, SCN11A, SCN3A, SCN4B, SDK1, SDK2, SEC11A, SEC14L2, SEC23B, SECTM1, SEL1L3, SEMA3D, SEMA4C, SEMA6C, SENP3, SEPHS2, SEPTIN11, SERGEF, SERINC5, SERPINB10, SERPINB11, SERPINB13, SERPINB2, SERPINB3, SERPINB7, SERPINE3, SETD5, SFPQ, SFXN5, SGMS2, SH2D3A, SHANK2, SHC4, SHISAL1, SIAH1, SIGLEC1, SIL1, SIPA1L3, SKI, SLC13A3, SLC16A3, SLC16A8, SLC19A1, SLC1A7, SLC20A2, SLC22A10, SLC22A17, SLC22A2, SLC22A3, SLC25A22, SLC30A2, SLC35B4, SLC35F3, SLC38A4, SLC39A12, SLC39A7, SLC60A1, SLC7A8, SLC9A1, SLC9A2, SLC9A3, SLC9A4, SLCO3A1, SLTM, SLURP1, SMC1B, SMG6, SMIM18, SMPD2, SMTN, SNAI3, SND1, SNX29, SOCS5, SON, SORCS1, SORCS2, SPATS2, SPATS2L, SPDL1, SPECC1, SPG7, SPOCK3, SPRYD4, SQSTM1, SRC, SRPK1, SRSF5, SRSF7, SSBP3, SSPN, ST14, ST18, ST3GAL3, ST6GAL1, STAC2, STAC3, STAMBPL1, STAT4, STIP1, STK17A, STK3, STX18, STX6, SULF1, SULT1E1, SULT2B1, SUMF1, SUN1, SVOPL, SYCP1, SYN3, SYNE1, SYNE3, SYNJ1, SYT4, TADA1, TAF1D, TAF4B, TAFA5, TAS1R3, TASOR, TBC1D12, TBC1D16, TBC1D24, TBCD, TBX15, TBX4, TBXAS1, TCF25, TCN1, TEAD4, TELO2, TENM3, TES, TESPA1, TEX12, TEX29, TFAP2C, TFPT, TH, THADA, THAP11, THBS4, TIAM2, TIGD1, TKTL2, TLE3, TLNRD1, TM2D3, TM9SF1, TMC3, TMC5, TMCC2, TMEM115, TMEM120B, TMEM123, TMEM132B, TMEM178B, TMEM179, TMEM184A, TMEM185B, TMEM201, TMEM213, TMEM244, TMEM260, TMEM263, TMEM41A, TMEM45B, TMEM91, TNS3, TOB2, TOGARAM2, TOMM34, TOX3, TP53BP2, TPCN1, TPD52L1, TRABD2B, TRAF3, TRAF7, TRAPPC10, TRHDE, TRIB1, TRIM67, TRIM71, TRIO, TRIP13, TRIR, TRMT44, TRNP1, TRPC4, TRPC4AP, TRPM1, TRRAP, TSPAN10, TSPAN4, TSPAN5, TSPAN9, TSPEAR, TTC12, TTC28, TTC29, TTC32, TTC39B, TTC7B, TULP1, TULP4, TYW5, UACA, UBB, UBD, UBE2E1, UBE2H, UBE2QL1, UBE2V2, UBE3B, UBIAD1, UBTD2, UEVLD, UNC5C, UPF1, UQCC4, USP10, VARS1, VASN, VDAC2, VEGFC, VEPH1, VPS26B, VPS26C, VPS28, VPS37C, VPS53, VXN, WASHC5, WBP2NL, WDR25, WDR59, WDR7, WDR72, WEE2, WFDC1, WFIKKN2, WHAMM, WIPF2, WNT11, WWC1, XXYLT1, ZBBX, ZBTB48, ZC3H11A, ZC3H7A, ZDHHC18, ZDHHC2, ZFHX2, ZFHX3, ZFPM1, ZFPM2, ZFYVE27, ZFYVE28, ZIC4, ZKSCAN5, ZMIZ2, ZMYND8, ZNF133, ZNF169, ZNF207, ZNF217, ZNF219, ZNF274, ZNF354B, ZNF385A, ZNF423, ZNF513, ZNF536, ZNF572, ZNF579, ZNF589, ZNF662, ZNF768, ZNHIT6
Column: 11060_2020_3694_MOESM4_ESM.xlsx-Gene_list_used_for_enrichment-Unnamed_4
Caption: Supplementary material 4 (XLSX 213 kb)

Genes (334): ABCB1, ABCC4, ACOT7, ADAMTS16, ADARB2, ADGRG5, ADGRV1, AHR, AJAP1, AKAP13, AKT2, ALDH1L2, ALPK1, ANK1, ANKDD1B, ANKRD55, ANP32B, ARHGEF10L, ARHGEF11, ARID3A, ASPSCR1, ATP2C1, B4GALNT3, BAIAP2, BAIAP3, BCAS1, BCL2L1, BEST1, BICD1, C10orf105, C6orf132, C9orf85, CACNA1E, CARS1, CASZ1, CBX5, CCDC146, CCDC60, CCN1, CCNT1, CCSAP, CDH23, CDH4, CDYL, CEACAM3, CELF3, CELF4, CENPF, CFLAR, CHST11, CLMN, CMTM3, CNIH3, CNN3, COASY, COLEC11, COQ8A, COX10, CRCP, CRX, CSRP2, CTNNA2, CTNNBIP1, CTSB, CUX1, CYP2C9, DCAKD, DDO, DEGS1, DLEU7, DLX4, DNAH1, DNAH17, DNAJC27, DOC2B, DPF3, DPP9, EARS2, EBF3, EEF2, EEFSEC, EGFR, EHF, EIF2S2, EIF3D, EPAS1, EPB41L4A, EPHA6, ETV6, EXTL3, FAM124A, FBLN1, FCRL2, FIGN, FOXP4, FSCN2, FSTL4, FTL, FUBP1, GK2, GLI2, GLTPD2, GMPR, GNG12, GOLGA4, GP6, GRM7, GRM8, GSS, HACD3, HDAC4, HEG1, HHIPL1, HIBADH, HIP1, HIPK1, HOMER2, HS3ST3B1, IDUA, IER3, IL33R, IPO11, ITGA9, ITGB1BP1, ITPK1, ITPKB, KCNA3, KCNC1, KCNH3, KCNK2, KL, KMT2E, LAMB1, LDLRAP1, LHFPL2, LPCAT3, LRRC27, LRRC4C, LTBP3, LY6G6D, MACROD1, MAD1L1, MAPK1, MAPK8IP3, MCF2L2, MDM2, MECOM, MERTK, MFSD2B, MGAT4C, MGAT5, MICAL3, MIP, MOGS, MS4A8, MTA1, MYBPHL, MYH11, MYH14, MYLK4, MYO16, MYO18B, MYO1D, MYO3B, MYO7A, MYRIP, NAA11, NAV1, NAV2, NCOR2, NDC1, NDRG2, NELFCD, NETO1, NFATC4, NFE2L3, NFIA, NFIB, NGEF, NHP2, NINL, NKIRAS2, NR2E1, OR6C74, OSBPL5, PACS2, PAM16, PATL2, PCCA, PCSK7, PDE10A, PDE6B, PDPK1, PDZD2, PDZK1, PDZRN4, PI15, PIWIL2, PKD1L1, PLA2G4E, PLB1, PLCL2, PLD6, POLN, PPP1CA, PPP1CC, PPP1R18, PPP1R37, PRKCA, PRKCE, PRPH2, PRR5L, PRRX2, PSMD6, PTCRA, PTPN3, PTPRN2, PTPRZ1, QRFP, RAB3IP, RABL3, RAMP1, RASEF, RCBTB2, RGS13, RGS5, RIMS2, RIMS4, RMND1, RNF19A, RNF4, RNF44, RORA, RPS15, RPS6KA4, RPTOR, RUFY3, RYR2, S100A5, S100B, SBF2, SDK1, SDK2, SEMA4C, SENP3, SERPINB10, SERPINB11, SERPINB7, SFXN5, SGMS1, SIAH1, SIGLEC1, SIGLEC15, SLC19A1, SLC1A7, SLC22A23, SLC22A3, SLC24A4, SLC25A16, SLC27A3, SLC2A13, SLC44A5, SLC49A3, SLC60A1, SLC7A1, SLC9A4, SMAD3, SMG6, SMPD2, SND1, SORBS2, SORCS2, SPATA18, SPATS2L, SPOCK2, SRSF5, SRSF7, ST14, ST6GAL1, STX18, SYCP1, SYN3, SYNM, TAFA5, TAS1R3, TBCD, TELO2, THADA, THAP11, THBS4, TM9SF1, TMCC2, TMEM123, TMEM260, TMEM91, TMPRSS2, TOGARAM2, TP73, TRAF7, TRHDE, TRIO, TRIR, TRMT44, TRPC4, TSPAN4, TSPAN9, TTC12, TTC28, TTC39B, TULP1, UACA, UBE2E1, UBE2H, UNC5C, URI1, USP47, USP6NL, VEPH1, WDR25, WDR37, WDR59, WNT7A, ZBTB38, ZC3H12C, ZC3H7A, ZFHX3, ZFPM1, ZIC4, ZMYND8, ZNF236, ZNF385A, ZNF768, ZNHIT6, ZNRF1
Column: 11060_2020_3694_MOESM4_ESM.xlsx-Gene_list_used_for_enrichment-Unnamed_8
Caption: Supplementary material 4 (XLSX 213 kb)

Genes (457): AACS, ACACB, ADAM12, ADCY2, ADCY5, ADRA1A, AFAP1L2, AFF1, AGMO, AGO2, AHR, AKAP13, AKT1, AKT2, AKT3, AMOTL2, ANKRD11, ANKRD42, ANKRD45, ARAP2, ARHGAP10, ARHGAP15, ARHGAP35, ARHGAP5, ARHGEF11, ARHGEF7, ARNT, ASB2, ATXN1, AXIN1, BAIAP2, BCCIP, BCL2L1, BLK, BMAL2, BRD2, BRSK2, C1D, CABP1, CACNA1H, CAMK2D, CAPN2, CASP1, CBX5, CCNT1, CCT4, CD247, CD36, CD81, CD9, CDC25A, CDC7, CDH23, CDK14, CDYL, CELSR1, CFLAR, CHD7, CHFR, CHMP4B, CHN2, CIITA, CIRBP, CIT, CKM, CLSTN1, CPS1, CPT1A, CRCP, CREB5, CRK, CSNK2A2, CTBP2, CTNNBL1, CUL3, CYB5R2, CYB5R3, CYP51A1, CYP7B1, DACT1, DAG1, DAXX, DAZAP1, DCP2, DCPS, DEPTOR, DGKA, DHX9, DICER1, DLC1, DLG2, DLGAP1, DNAJB6, DNAJC16, DPYD, DPYS, DPYSL2, EBF1, EBF3, EDAR, EEF2, EGFR, EHMT1, EIF2A, EIF2S2, EIF3D, EIF3H, EIF4A2, EIF4E3, ELAVL4, ELMO1, EN1, ENC1, ENPP2, EPAS1, EPHA10, EPHA2, EPHA6, EPHB1, EPHB2, EPS8, ERBB2, ERC1, ESPN, ESR1, ETV4, ETV6, EXOC1, EXOC3, EXOC6, EYA2, FARS2, FDFT1, FHIT, FHL2, FHL3, FLNB, FLOT1, FOXP1, FOXP2, FOXP4, FYN, GAS7, GATA6, GINS1, GLIS1, GMPR, GNAT2, GNB3, GNG4, GNG5, GPC1, GPC5, GRIA4, GRIN2A, GRIN3B, GRTP1, GSPT1, GYS1, HDAC4, HDAC9, HECW1, HGF, HHEX, HIP1, HIPK1, HLF, HMGB1, HOMER2, HSPH1, ICMT, IER3, IFRD1, IGDCC4, INO80, INO80C, INO80D, IPO11, IRAG1, ITGA9, ITGB6, ITGB7, JARID2, KCNA3, KCNAB1, KCNC1, KCNG3, KCNH1, KCNH3, KCNH5, KCNH8, KCNIP3, KCNMA1, KCNQ1, KCNV2, KDM2A, KDM4B, KDM6B, KHDRBS1, KIF26A, KIRREL3, KLC1, KLHL25, LATS2, LGR4, LGR5, LGR6, LINGO1, LPAR1, LRP5, LRRC17, LRRC4C, LRRC8C, LRRIQ4, LRRK2, LRRN2, LYN, MACROD1, MAP1S, MAPK1, MAPK10, MAPK8IP3, MARK4, MBP, MCCC1, MCF2L, MCF2L2, MCM2, MCM7, MCPH1, MECOM, MED15, MEF2C, MITF, MOB3A, MOSPD3, MOV10L1, MPP7, MRPS2, MS4A2, MSH2, MSI2, MTA1, MUS81, MUTYH, MVB12B, MYH11, MYH14, MYL11, MYLK4, MYO15A, MYO18B, MYO1C, MYO1D, MYO5A, MYO5B, MYO7A, NCOA1, NCOR1, NCOR2, NEUROG1, NF1, NFATC2, NFKBIA, NFYC, NGEF, NHP2, NOXA1, NPEPPS, NR2E1, NR5A2, NTNG1, NTRK3, OPN1SW, OTUB2, OTX1, P4HB, PARD3, PARP1, PAX6, PBX1, PCCA, PDE10A, PDE4D, PDE6B, PDLIM4, PDPK1, PDZRN3, PDZRN4, PER2, PGGT1B, PIGG, PIK3C3, PISD, PIWIL1, PIWIL2, PLA2G4D, PLA2G4E, PLD1, PLD2, PLEKHG5, PNPLA6, PODNL1, POLE3, POLR3E, POLR3H, POU1F1, PPARG, PPP1CA, PPP1CC, PPP2R2B, PPP2R5A, PRDM16, PRDX1, PRKAR1B, PRKCA, PRKCE, PRKG1, PRKG2, PRR5L, PSEN2, PSMD6, PTN, PTPN13, PTPRF, PTPRO, PTPRZ1, RAB3IP, RAB40B, RAB5B, RAB5C, RAC1, RAD23A, RAD51, RAD51B, RALGDS, RAP1GAP, RARB, RASEF, RASSF4, RASSF6, RBM22, RBM4, RECQL5, REST, REV1, RGL1, RGS16, RGS2, RHOBTB1, RHOJ, RICTOR, RNF19A, RNF4, RORA, RPA3, RPL13, RPL23A, RPL27A, RPL3, RPS15, RPS6KA2, RPS6KA4, RPTOR, RRAGC, RTN4, RXRA, RYR2, SACM1L, SCGN, SEMA4C, SH3PXD2B, SHANK1, SHC4, SIAH1, SIRT3, SLIT3, SMAD3, SMARCD2, SMG6, SMTN, SNCAIP, SND1, SOCS5, SORBS1, SPATA13, SRC, SRPK1, SRSF5, STIP1, STK11, STK3, STK32C, STX16, STX18, STX2, STX6, STX8, SUN5, SYNJ1, SYNJ2, TAB1, TAF1D, TANC1, TCF4, TELO2, THRB, TLE4, TLK1, TNPO1, TNS1, TNS3, TP53BP2, TP73, TPBG, TRAF3, TRIM71, TRIO, TRPA1, TRPS1, TTC12, TTC28, TTI1, UBASH3B, UBB, UBD, UBE2E1, UBE2H, UBE2V2, UBL7, UEVLD, UPF1, USP34, USP6NL, UTRN, UVRAG, VAMP8, VANGL1, VASN, VHL, VPS16, VPS25, VPS28, VPS37C, VPS54, WEE2, WIPF2, WNT5A, WNT7A, WWC1, YOD1, YWHAE, ZFPM1, ZFPM2, ZNF217, ZNF274, ZNF423
Column: 11060_2020_3694_MOESM5_ESM.xlsx-subnet1_groupB_vs_groupA_genes-Comparison1_groupB_vs_groupA
Caption: Supplementary material 5 (XLSX 30 kb)

Genes (21): AKT2, EGFR, EPAS1, ETV6, IER3, MAPK1, MECOM, MYH14, PDPK1, PLA2G4E, PPP1CA, PPP1CC, PRKCA, PRKCE, PRR5L, RPS6KA4, RPTOR, RYR2, SMAD3, SND1, TELO2
Column: 11060_2020_3694_MOESM5_ESM.xlsx-subnet1_Aggresome___vs_-_genes-Comparison3_Aggresome_positive_vs_negative
Caption: Supplementary material 5 (XLSX 30 kb)

Genes (232): ADCY5, ADNP, ADRA1A, AIP, AKAP13, AKT1, ALAS1, AMOTL1, ANAPC7, ANGPT1, ANGPT2, ANKRD11, ARHGAP1, ARNT, ASAP1, ASAP2, ASCL1, BAG3, BAIAP2, BCCIP, C1D, CACNA1H, CACNA1S, CAMKK1, CAPN2, CAV1, CBX5, CDC20, CDK14, CDK6, CFLAR, CHD7, CHN2, CIT, CLPB, CORO1C, CREB5, CREM, CUL3, CYP51A1, DAXX, DCP2, DDN, DGKA, DHX9, DISC1, DLC1, DNAJB6, DNAJC16, DOCK1, DOK7, DPYSL2, DPYSL5, EBF3, EDAR, EEF2, EGFL7, EHF, EIF2S2, EIF3D, EIF4A2, EIF5, ENPP2, EP400, EPB41L1, EPHA6, EPHB2, EPS8, ETS2, EXOC1, FHIT, FLOT1, GAK, GAS7, GRIA4, GRIN3B, GSPT1, HDAC4, HDAC9, HIF1A, HIP1, HMGB1, HMOX2, HOMER2, HSPH1, ICMT, ING3, IPO11, ISG15, KCNMA1, KHDRBS1, KLC1, LATS2, LGR5, LGR6, LINGO1, LPIN2, LRRC4C, LRRIQ4, LRRK2, LRRN2, LRRTM3, MAD1L1, MAPK1, MAPK8IP3, MARK3, MATK, MBP, MCF2L, MCF2L2, MCM2, MFHAS1, MKNK2, MPHOSPH6, MRPL20, MRPL22, MRPS2, MTA1, MUS81, MUSK, MYH14, MYLK, MYO5A, MYO5B, NCOR2, NFIA, NGEF, NHP2, NMT1, NOTCH1, NPEPPS, OTUB2, P4HB, PARP1, PAX5, PDE10A, PDE6B, PDPK1, PFKFB2, PGAM5, PLA2G4E, PLCB1, PLD2, PLEKHG5, PLG, PPP1CA, PPP1CC, PPP2R5A, PPP2R5C, PRDX1, PRKAG2, PRKAR1B, PRKCA, PRKCG, PRKCH, PRR5L, PSEN2, PSMD6, PTCH1, PTPN3, PTPRF, PTPRZ1, RABGEF1, RAC1, RAD51, RAD51B, RARB, RASSF6, RBM22, RBM4, REST, REV1, RGS16, RORA, RPA3, RPL13, RPL23A, RPL27A, RPL6, RPS15, RPS15A, RPTOR, RRAGC, RTN4, RXRA, RYR2, SBNO1, SEC23B, SHC4, SIAH1, SLC9A1, SMG6, SMTN, SND1, SON, SQSTM1, SRC, SRPK1, SRSF5, STIP1, STK3, SYNE1, SYNJ1, TADA1, TBCD, TEAD4, TELO2, TH, TLE3, TNS3, TP53BP2, TRAF3, TRIO, TRIP13, TRRAP, TTC12, TTC28, UBB, UBD, UBE2E1, UBE2H, UBE2V2, UPF1, USP10, VASN, WEE2, WIPF2, WNT11, WWC1, ZFPM1, ZNF217, ZNF423
Column: 11060_2020_3694_MOESM5_ESM.xlsx-subnet1_Aggresome_25__genes-Comparison2_Aggresome_25
Caption: Supplementary material 5 (XLSX 30 kb)

Paper: PMC7910251
